Paper: PMC5874801
Gene lists read by software from the paper's tables and supplementary files (Rummagene). Names were converted to human gene symbols, whatever the organism studied; row order is not kept.

Column: v1.xml-Table_3-eQTL_gene
Genes (8): AHI1, CCDC12, COG5, GPR22, HBP1, MTFP1, SF3A1, WDFY4
